Paper: PMC6769000
Gene lists read by software from the paper's tables and supplementary files (Rummagene). Names were converted to human gene symbols, whatever the organism studied; row order is not kept.

Column: 41408_2019_243_MOESM1_ESM.xlsx-Supplementary_Table_1-Supplementary_Table_1
Caption: A total of 28,350 mutations were detected in 439 treatment-naive patient samples, of which **1**  Supplementary Tables
Genes (2105): DRD3, CYP4F3, IGF2R, HEMGN, BAZ2A, HDHD5, KDF1, FGFBP1, FBF1, COL27A1, GAS2L2, IFT172, GGH, ESPNL, ASB4, ABCA12, DDI1, DMRT2, AADAC, BOD1L1, EIF2S1, ELOVL6, CHM, CHD3, AGBL3, AGO4, AIFM1, EPHX3, ATR, ELP2, H3C8, HEATR5B, FCRL3, ARHGEF11, ABCA9, ACTL8, CLSTN3, EPS8, FMN2, CC2D2A, CAT, ATP6AP1, CACNA1H, HSF5, COL24A1, NIBAN1, GALNT14, H3C11, CSTF3, CACNA2D2, DVL3, CPNE8, SLF2, CHAF1A, DTX1, CUBN, ARNT2, BRCC3, ALG14, CDH6, COL19A1, CCDC60, ERO1B, HSF4, ERV3-1, ADAM18, CST2, ERICH1, ABCC9, CLUH, GSDMC, APCS, CACNA1I, BCLAF1, COL14A1, CKB, COX7B, CAND1, PRR33, BICRAL, CDK12, ZGRF1, CELA3A, EVC, H2AC20, CDH3, ARL13B, DPF2, DSG1, GLUD1, BTN2A1, GPAM, FRAS1, CHD9, C5, DNAJC7, DKK1, COL11A2, ERF, APBA1, EHMT1, DDX18, EPS15L1, ANKRD44, CEP350, CHST14, CELF4, AVPR1B, GLYATL3, CHD1L, HJV, HAVCR2, CPXM2, DLGAP2, FGG, CSN1S1, CWF19L1, EIF5A, AHCTF1, EHD1, AXL, CPA2, GDF9, ARMCX1, FHL1, ABCA4, CDH20, ABCC2, GABRA2, CNN2, CNN1, FECH, ANK1, HTR6, EMD, DPY19L2, CD109, CD79A, GXYLT1, CD37, CDH16, GDPD2, DRC1, COL25A1, EFS, C8orf34, GPR35, ACSS3, CEP170, BMPR1B, COL7A1, FOLH1, AQP1, FRG2C, EGLN2, ABCB4, HOXD3, GPX4, CHID1, H3C3, DNAH11, GRK2, GBX2, FBXO47, CDC16, CACHD1, DENND1C, FGF13, ADAMTS16, HAP1, CPNE5, CLEC16A, CCBE1, CELF1, GAREM1, AXDND1, CCDC27, CDH18, ADAMTS9, GABRA1, DOK4, CBX1, EHBP1, ARF3, GCC1, GPRASP2, C1QL2, CYYR1, ASXL1, C5orf52, BICC1, CDH10, PLAAT5, FHAD1, ADGRF5, CRB1, EXPH5, DMD, BDP1, GJB2, TIMCC, GALK2, CRISP2, CYP17A1, DZIP3, GABRG1, GSK3A, FBXL6, HERC1, H2BC17, EIF2AK2, CARD11, FRYL, ATP8B3, HRH3, FAS, ALG10B, ARMC1, IFT140, CSMD2, GABRG3, HTR1B, GTF2F1, ADAMTS18, CLEC3A, GRN, CYLC1, DNAH8, AHDC1, HOXD13, ENTPD3, EIF3B, DEFB136, DNAH2, EIF4B, SPATA46, FGFR2, DCK, CTSL, DEUP1, C11orf16, CYP4F11, GPR137B, DCT, CNOT1, APEX2, ESRP1, DLX5, EPHB1, ASPH, CST5, EFR3A, FMN1, CALD1, CEPT1, DYNC2LI1, CMPK2, BRINP3, HUNK, GNA14, CLNK, FGD3, CRYAB, GDPD1, ABCA5, F13A1, CADM4, FAM149A, DCAF12, GDI1, CHRNA3, CCPG1, ADAMTSL2, F12, PABIR2, DLEC1, BRINP2, CST3, DNAJC28, HBG1, ARHGAP18, ATAD3C, GALNT18, IFIT5, DSPP, COL6A6, CLCNKA, ENPEP, GLRX3, ABHD14A, CRYL1, FAM184B, COL2A1, AKR1A1, GPM6B, CASK, FCRL1, HSD17B2, ELF3, CASKIN1, CHMP2B, ADNP, HLA-DPA1, ABCB10, HMOX2, GRIA4, HYDIN, FBXO6, ALPP, GRM2, CCSER2, CLDN18, CLC, ANK2, GMCL1, GLB1L2, GPR37, CYP1A1, BBOX1, GTF2H4, SLC49A4, DNAH6, AP3D1, C1orf50, ATP5PO, EEPD1, ATP2A1, DAB2IP, ADGRB3, GNAQ, AMZ2, HTR2C, BEST2, ABCE1, ATP2C2, DUS4L, MPIG6B, CWF19L2, SLF1, GCOM1, FAM135A, VPS35L, DPP7, COG5, ABHD15, CCDC170, BMX, ENO3, ACIN1, CAMKV, C9orf152, ARSF, FANCD2, HNRNPK, DNAJC30, DNAH10, EFHB, ZBED11, BIN3, DYRK1A, CAMSAP3, COL17A1, DENND2A, HERC2, GRIN3B, DNAJC12, C9orf50, CCDC116, DHX40, FXYD5, HTR3B, ACER2, CARM1, FCER2, CDH19, COL20A1, CLIP1, HOXB1, PRMT2IP, ALDH1A2, ARSD, ATF7IP2, CRLS1, ADAMTS1, ERVMER34-1, HEATR9, CLCA4, BIRC2, FAT3, DAPL1, ANKRD17, FBH1, ATP8A2, IFRD1, GPR174, GPAT2, LRATD1, FLT4, DTNA, C1orf87, BARHL2, ASH1L, CEP57, DSCAML1, RFLNB, PHETA2, CDC42BPA, CRISPLD1, C2, FBL, FSCB, BCHE, COLGALT2, DDX60L, BCAS4, H1-5, DOCK9, DHDDS, DHX16, CCDC152, ALCAM, HELQ, GPLD1, CACNG8, CLIP4, GPRIN2, CMTM4, DIS3, GEMIN5, ARHGEF16, C6orf15, APPL2, FOXG1, EPB41L4B, GBP4, GBP3, ADGRD1, HUWE1, CAPN3, ARL15, DLGAP5, CCDC136, COPS7A, FMNL3, FSCN1, RTL8A, CUL9, EGFR, FAM81B, GRIA3, HAO2, AGGF1, SHLD1, DMP1, CATSPERB, ARPP21, ARHGAP32, DUSP1, HSPD1, APOF, CACNB3, CLDN2, EIF5, CLDN4, COG3, ASB8, FREY1, CYP4B1, CDH23, ATRX, IFITM1, FAM171A1, EPHX4, FER, DSC1, FBXO42, H4C9, FHDC1, BHLHE41, COL9A2, HAUS6, HMG20A, ADAMTS5, CYP27C1, GPR32, ARSL, DNAH7, FTCD, FBXO15, COG1, GABRB1, CRYBA2, CPA4, CDH13, CEP152, CCKAR, ABCC12, ALDH1A3, FOXC1, DUS2, ALX1, BMP2K, GRK3, DNAJC10, EDNRA, FGF12, HSD17B4, CLCN1, DAXX, CHRNB2, CXCR4, GBP2, ATP9A, DOK7, ANPEP, HELZ2, DDX41, FAM133A, CES5A, CES1, F7, EVI2B, AKAP4, CLHC1, HOOK3, CINP, GRM3, FBXW7, HOXA11, FLG, EFR3B, ELAVL2, CCDC88B, BCL2, DOP1B, FGB, ATP6V1F, CYP11B1, CA10, CCDC30, C4A, GART, CHD2, GPATCH2L, GLRA3, GABBR2, DIPK1B, EPHA3, CCNI, FBXL16, C9, CCDC158, CNGA2, GTSE1, FOXH1, FABP6, FIGNL1, CCNT2, DIAPH3, CACNA1S, EFCAB6, ELFN1, ERGIC3, CYTH3, CRYBB2, H2BC5, CCDC102B, ACSBG2, GPC6, ASTE1, GRAMD1C, DUT, ABHD12, BTNL8, CLTC, GAPDH, GASK1B, C7, ETV3, FERMT1, CCDC69, CEP44, CATSPERD, ACSF3, CDK5RAP1, CTAGE1, CLU, GFRA3, C4orf17, FAM114A2, ANKAR, FDXR, DCAF12L1, HMMR, DCAF5, CGN, ADH7, AKAP9, ACCSL, ARK2N, BNC2, CD79B, EPSTI1, CRYBG2, DMTN, MAB21L4, HECW2, GPR63, COIL, CLN5, DYSF, CEACAM21, HDAC4, DCANP1, MACROH2A2, GOLGA3, EGFL6, ABCA7, SOFU1, BASP1, ACSM4, CADM2, HDLBP, BCL10, CMBL, FRMD4B, CLCN7, CYP1A2, CCND2, ARID5A, HAUS8, CSPG4, IGFBP2, DSG2, HLA-G, GRAMD4, ANO3, FAM186A, FBLN2, CSF1, HMCN2, BMAL1, HLA-DRB5, ADGRF1, H2AC6, ERICH6B, ARMCX4, GPR37L1, DNAH9, CROCC, DOCK3, ERBB4, ITPRID1, FANCM, GMPS, ALS2CL, BCAM, HECW1, GPR50, GAS2L1, DACH2, CORO1A, ODAD2, DYNC1H1, BOLL, ASTN1, FLNA, GRIK3, FRS3, FRMPD4, CYP2F1, DPP8, DNAH5, CDK5RAP3, ADIRF, ALDH4A1, FLOT1, CLYBL, DLL3, BTBD3, HSP90AA1, EFHC1, DCX, ATG2B, CCAR1, CCDC185, DMPK, DSC3, EEF1E1, CS, AMBRA1, B4GALT3, CYB5D2, CCDC25, CCDC88A, HMCN1, DLX6, CCR4, CXXC5, CXCL16, GPRIN1, ATP1B2, GZMH, ARHGEF28, ARHGAP17, CR1L, HELZ, DSG3, FGFRL1, FCN2, G6PC1, CTNNA2, ACP4, C2orf78, HIPK3, GRK6, GJB3, CNTLN, EXOC3L1, FCGRT, CSNK2A3, ALDH3B2, DUS3L, FZD10, CIROZ, HIPK2, ABCC4, HCN3, DYNC1I1, CDH7, DIPK1C, ADO, CTSA, CCDC171, DNAJC3, A4GALT, CAMK1D, FGF21, COL6A3, DLK1, CEP135, ATM, APC, ALB, CDC6, GALNT11, ARPC4, DNAAF1, DCUN1D1, FGD1, HNRNPD, CYP4A11, CACNA1A, DZIP1L, AOC1, GBA3, FAT1, ADCK5, ADAMTS2, ACAP2, CSMD3, GAD1, DPYSL2, EIF2AK4, DDX54, AHR, PABIR3, ECE2, HGSNAT, ABCD2, ARHGAP44, BAX, CCHCR1, DDX42, ATAD2B, CLPTM1, KYAT3, FGFBP2, ARHGAP20, HK2, HOXB8, CORO1C, DMBT1, ANKHD1, BAZ2B, ATP1A1, AGBL5, GJB4, VPS50, EDRF1, RIGI, BICDL2, CCDC174, ARHGEF1, FREM2, DICER1, ADGRE1, ERFE, FOXK2, HIVEP3, ABCB9, FLNB, EFEMP1, DSEL, DOCK2, ANAPC1, DDX3X, AGPAT4, ANKRD11, ANKRD33, CEP76, EPHA5, DSP, AHNAK2, ADGRG4, CFAP58, FAM194C, CRELD1, BTBD8, DOCK11, BID, HBE1, EDNRB, FGA, PRR23E, AFAP1, EIF3A, COL6A5, ADGRA3, DVL2, GAA, CPN1, DMAC2L, FZD2, DUOXA1, DENND3, FICD, DIO2, ABCA10, ATAD2, DKK4, AP1G1, CCDC85B, FAXC, CHD8, CLCN4, AMACR, CHST9, DPYSL5, CEP95, EGR2, DOCK10, ATAD3B, FBXO28, CDH8, CTNNA3, RETREG3, EPHA6, HTRA1, DCAF4L1, HRC, FAM76A, ANKZF1, BFSP2, APOM, GGT5, EIF2AK3, CADPS, ASAP2, CRAT, GLRB, HIF1A, EFNB1, GATA3, FAM117A, ADRA1D, ETV6, CKAP2, GARIN3, AQP5, GPX7, ACRV1, BCL11A, ABCC1, FMC1-LUC7L2, ATP2B3, LCOR, CADPS2, C9orf85, DENND5A, CDH15, CTSE, C17orf67, GRAP, ADAM29, H2AC15, FGD2, CTSF, ACD, CTCFL, FBXO38, CTNND2, CPZ, MIX23, GLI2, GCFC2, CYP11B2, DHX36, CYP3A43, GPRASP3, AGL, CES2, CAMK2G, CDK19, ACBD4, ADAM2, CD72, CHAF1B, EPS8L2, BCAN, DCAF10, CCDC73, COL1A2, AGPAT3, CRIM1, EXT2, GRM7, CCDC85A, ARRB1, GRIA2, ANKLE2, EP400, COL3A1, FCGBP, CNOT10, ARHGEF7, CDH9, GPR65, ABCA2, CREB1, CHD4, FYCO1, ARLN, FAM193A, ANKEF1, FUS, GFM2, C1QTNF6, AIM2, INSYN2A, AOC2, ADAM15, CFAP54, ESCO2, GYPA, CCDC28A, C6, CRB2, GSTT1, DDX17, DAB1, EOMES, GABRA5, CARD10, ARHGEF10, ACOT1, IDNK, CEP89, CCDC183, BDKRB1, HEPN1, IFNE, FRG1, ALDH9A1, HLA-DQA1, ETF1, CLINT1, CFH, FGFR1, ACAD10, ANKS1B, DOCK1, ARAP1, AK2, GLB1L3, H4C4, LARGE2, BMPR2, C5orf46, GRIA1, ALDH1B1, CA6, H3C7, FRZB, AMER2, CRISP3, ELMO3, DLG5, GRPR, BLM, FNBP1, CYP27A1, COLEC12, ANKRD36C, EIF4G1, EVA1C, FAM135B, DNM2, HLA-B, C4orf50, DIP2A, GPC2, GDI2, DMXL1, HSPB9, ATP8B1, CENPI, HMG20B, BRD7, EPB41L3, CASP5, GOLGA5, GPS2, DHRS4L2, ATP8B4, BCOR, GLUD2, ANKRD7, HSP90B1, GFI1B, ASNS, GPR161, ADGRA2, ECE1, CHD7, CPAMD8, LRTM3, GPT, BTBD17, AKTIP, FOXP3, BFSP1, CPT1A, FRMPD1, EPN2, AFF1, AGTR2, AIPL1, H2BC21, ERBB3, CEP170B, DLGAP4, CYP2A13, ELF1, CST4, GREB1, CSMD1, HS3ST1, ATP5PD, ATP1A4, CDH22, HDAC9, GPRASP1, CFHR5, GABRB3, GUCD1, CTSO, FBN2, CREG2, DNAJC5, BBS12, COL11A1, H1-2, CFTR, DCSTAMP, GPATCH1, ARID5B, CYBB, DCAF8L2, FNDC3B, ATP13A1, GRIN2D, BCL2L2, NOCT, BNC1, CHRM3, ADNP2, AGBL1, CPO, FANK1, ARHGAP35, DNAH12, ASH2L, HERC4, HYOU1, DPPA4, BAIAP2, EXT1, APOB, ASXL2, BCL6B, B3GNT9, FIGN, BIRC6, ADH1C, DIRAS3, DZANK1, CCDC87, GIGYF2, PRR29, CA8, FBN1, COQ5, GRIN2A, HID1, REDIC1, EP300, SIRAL1, FN1, DCAF12L2, H2AC17, GOLGA6L2, CLCF1, IFI44L, COL4A1, BRWD3, TENT5D, UTP4, FGD5, FMO5, VEGFD, ASPM, CFAP90, DDA1, FKBP15, HHLA2, CSF3R, GPR179, DIDO1, BLNK, APOBEC4, ACACA, HOXC11, FSIP2, EPHA2, GPR20, GAS2, AOPEP, HCFC2, HHIP, DEDD2, FOXA1, AAGAB, AQP7, CDH2, DOK1, ATP2A3, FARSB, ADAMTSL1, H3C1, CLMP, ARSI, CDC20B, GPR137, COL4A2, CEP128, CAPN2, DTX3L, IGHMBP2, ASIC4, GDPD4, DPYD, ACACB, DHRS7B, QTMAN, FBXL4, BRME1, C19orf33, CSDE1, ADAR, C6orf118, CPAP, DSCAM, DCAF4L2, FGFR3, HOXA3, GRM8, CD19, CNTN5, IFNL2, BSX, ATP4A, AFF2, FHOD3, ZC3H11D, ARHGAP1, GLI3, CHD5, CCDC141, BTG1, COL16A1, CCDC82, COL8A1, ADAD1, BAZ1A, CIC, HECTD1, HARS2, ETFA, FBXW10, DPCD, CFHR4, ADH5, FOXP4, ACSS1, GPCPD1, GRID1, ACOX2, SACK1D, DCN, CPXM1, ADGRG1, ERCC5, FOXK1, GNAT1, IGFN1, ACTN1, AGXT, FAM124B, CPB2, CDC27, ARHGAP28, BIVM, EPC2, ANO1, ASCC3, CBX2, ALDH8A1, KNL1, EDC4, GRXCR1, FAM222B, FYB2, DNAH1, ANKRD24, COL4A6, ABCC6, POLR1G, FRMPD3, CABP7, ABCA8, DACT1, BRWD1, CNNM1, FSTL5, GREB1L, FAM47C, CWH43, ARMC2, FAM167A, GSTM1, ADCYAP1R1, HOXD9, CIB1, GLI1, B3GAT2, ALPK2, CELSR1, AGBL4, HMSD, HIVEP1, APAF1, C1orf174, ABRA, CREBRF, CLMN, CASS4, CREBBP, CNTN6, PHETA1, FSHB, BIK, BTBD16, DCAF8L1, GBE1, CCDC81, DOCK4, CAPS, CAMK2D, HOXA6, GLE1, CBLL1, IFNAR2, AKAP13, GAL3ST3, ADD2, C2orf66, COL28A1, HTR3E, DNAI7, CDCP2, GP2, ASB18, FGFR4, AQP4, CYP20A1, DNAH3, DCBLD2, BTN3A1, RIPOR3, GNB1, AKAP12, ETV3L, AR, ADAM19, GPR152, FUBP1, RTL10, FAT2, HEPHL1, ANO5, CLVS2, DBP, FAM120B, HRNR, BACE2, COL18A1, ARHGEF26, EFCAB3, CST9L, H1-4, ABCB11, HNF4G, CDH11, FAM47B, HADH, DEF8, HNRNPM, CTSH, DDX21, DLG4, BCL2L11, HDAC5, CNR2, DPP6, C6orf89, GABRR3, ARSJ, DRICH1, HFE, DNAAF8, ADRA1B, ANKRD13D, AGXT2, GARIN5B, C10orf53, DMAC2, HDGFL2, CCDC63, TEX44, CLTCL1, ADAMTS4, DRD2, CCDC59, DOCK7, ASTN2, GCN1, ATAD5, GYS2, EMC1, DPT, ALDH1A1, CUX2, HASPIN, DAPK1, DENND1A, GRM1, IZUMO1R, CD3G, ATP10D, CTR9, CDHR2, ACSM1, CACNB2, ADCY6, ABCD3, ADSL, ARHGEF5, ACSM5, APBB2, CEL, HECTD4, ERAP2, IFNL3, GON4L, ADAMTS3, ARHGAP30, CLEC14A, ANKRD36, ANKRD62, BIRC5, CLCNKB, CYP4A22, EFNB2, H2AC11, DDX52, HLA-A, HEG1, SPATA31F1, CPVL, FOXA2, CRNN, EPS8L3, CDCA7, CPEB1, CTDSPL2, CNOT4, C20orf202, AHI1, CACNB1, FAM171B, DCHS2, CDO1, CCDC93, DNAJC25, FIP1L1, CYFIP1, DCHS1, HK3, YJU2, AFF4, C19orf47, CHGB, ACTR6, APBB3, ATP10A, GSDMD, AKAP3, GALNT6, C10orf90, CYP51A1, AFM, CCDC154, ATF4, ACER1, CAMK1G, CD33, ELAVL1, DNER, EDA, FLG2, GRIK2, ATXN2L, CACNA1D, S1PR3, CENPE, FBXL7, CCNB2, ARHGEF17, B4GALT1, GDF10, FHIP2B, DHX15, CCDC38, ABCA13, DST, GNA13, FHOD1, PRR30, FILIP1L, HSP90AB1, CCNL1, ATP12A, CHD6, HLA-DPB1, DGKH, DTX2, CAPN15, GUCY1B1, MEIOC, GPR183, HKDC1, ATP2B2, CACNA2D1, AKR1C3, CLOCK, COL5A1, AMOT, H2AC25, DNAH17, GFRA2, DGKB, BRCA2, ANGPTL3, EIF4G3, BDKRB2, ARHGAP5, EPX, HSPA12B, EIF4A3, CD22, FERMT2, CILK1, DNAAF9, ADAMTSL3, AKR1C4, HSPBP1, AGMO, APCDD1L, EPC1, DTX4, BRAP, ADAMTS17, MTRES1, ASB5, H2BW1, BCAR3, GATA6, COL4A5, CALHM2, ANKRD30A, C16orf86, C22orf31, CELSR2, CSK, ARHGEF40, ASAP3, CLSTN1, COL5A3, CFAP107, DPEP1, FBXL17, GPR158, PERM1, GAB1, CFAP61, GIMAP8, DLC1, DDX25, DUSP16, AFF3, FOXO1, ALK, BRINP1, ABHD13, COL4A3, COL15A1, DCDC1, HARBI1, FAP, FRRS1, BRAF, BUB1, EDIL3, CDH12, CCDC198, DMXL2, HS3ST5, ATP10B, ATXN3, DLAT, FAM120A, CCDC181, BCR, HGD, ADGRG2, DRP2, AAR2, FMNL1, FAM13A, H2AC21, ARHGAP27, SPINDOC, HAS2, CACNG4, BEST3, HERC3, GDF6, IBTK, ABTB3, CHRD, APBB1, EGF, DLK2, GPR85, APBA2, DYNC2H1, HAVCR1, BBOF1, HAGH, DGAT2, GDF2, ADAMTSL4, CTRL, AADACL4, BMPER, ANKIB1, CATSPERT, EPPK1, CCR9, COL13A1, CD163L1, DIXDC1, DDC, BATF, CIT, CLEC4C, CNTRL, CHRNA4, ALDH3B1, DDAH1, COBLL1, CD83, AOX1, ACOX1, H4C3, AHNAK, CYP2A6, APOL5, POFUT4, ABCC11, CDHR5, GZMB, CORO1B, FAT4, CLDN15, ALLC, FLNC, GRIK5, CASP1, CBL, CLK3, CASQ2, CFI, CDC5L, CDS1, HYAL4, DNHD1, CR2, FUT9, DOCK5, BTG2, ETV1, EEF1A1, DDX39A, ADCY2, CFAP20DC, HNMT, AKAP6, EIF3I, COL5A2, ANO4, DDX60, SACK1B, ANKRD26, CD8A, CDSN, BPIFB2, BAIAP3, DLG3, DRD5, DDN, CMYA5, FANCB, EVI5, GLRA1, ANO10, GNAI1, ATP6V1G1, BEND5, CCNA1, CFAP299, CCM2L, ANKS6, A2ML1, CTH, ADPGK, H2BC9, ERICH3, KYAT1, CNTN4, CRY2, NALF1, AGTR1, GFM1, C16orf78, CHSY1, ADCY5, CREB3L1, CAMTA2, DCP1A, DUSP2, FLRT2, ENGASE, CHST8, CNTNAP5, CDKL4, ANO2, HSPG2, C1orf21, DARS2, CABP2, CRY1, C1QTNF9, ARGFX, CALCRL, CCSER1, CD163, COL4A4, CRISPLD2, COG4, ADAM20, CHRNE, CAPN6, GUK1, GABRD, ANTXR1, E2F4, CCND1, DLGAP1, FAM8A1, DHX37, GSE1, CYP2A7, ALPG, C2CD5, ARFGEF1, DENND2C, F11, GUCY2F, CEP83, EVPL, ALDOC, ATP11A, DPYSL3, DBT, COL9A1, BCL9, DAAM1, DUSP22, CNGA1, AVPR1A, DCLRE1B, DECR1, HS3ST3B1, FNDC1, CLEC2A, EPB41L4A, CHKB, DLG2, FOXRED1, HIC2, FAM110A, CCDC57, AP2A2, CFHR1, COL21A1, ESAM, EYA1, CCDC163, HNF1A, CLSTN2, GANC, EED, BRS3, CIITA, A2M, C10orf71, GSC2, GPR87, COBL, ADGRV1, HGFAC, CACNA1B, CNOT3, ATP2C1, CYP7A1, ADAM21, GJA3, GTF2H3, ALOX15, CYP2B6, CNGB3, RIPOR1, GTF3C1, GRID2, COX7B2, HHEX, GRHL1, HMGXB4, CTBP2, FAM50A, ADGRD2, CD36, CNBD2, ANKRD40, FUT8, CYFIP2, AP1AR, EXOC6B, CCDC54, CEP192, FNIP2, HIVEP2, C1R, ANKUB1, DACH1, DGKI, FAM193B, ELOVL4, HLA-DQA2, ACADS, ACADM, ALDH1L2, WDCP, ERC2, AQR, FBXO25, ATG4A, FRMD1, BARD1, FAM217B, SHOC1, GALNT8, DNAH14, CGREF1, CAPN8, ANKRD30B, FPGT, CPSF2, CASP10, GRHL3, EPB42, FA2H, VCF2, AMER3, ADAMTS20, CASKIN2, CDK4, ANXA5, GPRC6A, CDH5, GJB5, ABCB5, LRATD2, ARID3B, GZMK, EPG5, EN1, ENPP6, ABCF1, COL12A1, FOXP1, HNF4A, CDCP1, CYP24A1, ADGRL4, ACTC1, HLX, ACE, HLF, ARV1, ARHGAP42, CDC42BPB, DEFB124, DGKA, HLA-DQB1, HMGXB3, CPS1, TSPOAP1, GJD2, WHRN, CTC1, CYP4Z1, GARIN1A, ERBIN, GSG1L, CACUL1, ATRIP, CDH24, ATRN, CYBC1, DGKZ, CMTM2, F9, ERCC8, CCR8, BCL11B, CYP2D6, HHATL, GTF2F2, ANGPT4, ARVCF, F8, DAGLA, CELA3B, F2RL1, CCDC9B, BCL9L, HTRA3, GRAP2, ADAD2, ADRM1, CSN2, ATIC, GTPBP1, CACNG2, DUOX2, CIMIP1, HNRNPC, COL6A2, CATSPERE, ARHGEF37, ADAMTS10, EDN3, ATXN1, CDK13, HPS4, ADAM28, GPRIN3, ADHFE1, CACNA2D4, EZR, GABRP, ASXL3, FERD3L, ANKRD35, BIRC3, FREM3, HLA-C, ACSM2A, CKAP5, ADAMTS12, GNAS, DPF1, DUSP11, BPIFB4, ADAM33, GNS, BRSK2, NKAPD1, AKT3, AIP, TENT5A, CD70, ATP13A5, CBS, EPHB2, FOXA3, CACNA2D3, DNM3, CMKLR2, FER1L6, ETS2, ATRNL1, ALG11, GNRH2, H1-3, ANKRD61, IFT122, FREM1, ARL10, CYP8B1, GBP7, ANKRD50, CDK11A, GABBR1, FDPS, GPRC5B, GABRB2, FOXN1, ICAM3, HTT, BCKDHB, EEFSEC, DES, CAGE1, COL22A1, CPEB3, GRM6, ESYT3, CFAP47, GALNT7, AKR1E2, DSE, ARHGEF12, CASC3, DAAM2, FMO1, H3C4, B4GALNT4, CELSR3, ADGB, ABCC8, GPRC5D, DND1, FAM3D, TKFC, ETHE1, EPHA7, GCSH, TEX46, HPSE2, DGCR6L, ADGRE2, GALNT15, IDO1, GRB7, CACNA1E, EBF1, ABCA6, ELL2, CLASP2, ABTB1, COPB1, FTH1, ADAM17, EGR1, ARAP3, HCN1, FXR2, CYP19A1, BIVM-ERCC5, HHLA1, FLRT1, FAM111B, FRA10AC1, CAPRIN2, ACTR3B, CRABP1, GTF3C4, CACNA1C, DPEP2, LMTK1, ARAF, ARID1A, CLASP1, EID2, CPNE4, DPH6, BLZF1, HSPH1, ATP7B, CENPF, ERG, FOXP2, C1QTNF1, HCCS, CTTNBP2, AGR3, HIRIP3, HNRNPH2, ADCY10, CCDC13, CLEC12B, FRY, GNL2, ACADVL, CXCR1, FGF10, CCNA2, FNIP1, ATCAY, GJA1, CHD1, DNMT3B, C14orf39, EDAR, FAM47A, GABPB1, HLA-DRB1, EYS, DEPDC1B, CFB, MINDY4, CTDSP2, ENAM, CLDN16, ANAPC4, CCR3, CRYBG3, CFAP95, FGL1, BEND2, NALF2, BIRC7, ABR, HGF, GTF2IRD1, DMRTA1, CDC25B, HAO1, BDNF, HOXA2, FYB1, HLA-DQB2, AMPD1, DCP1B, CBY1, DERL2, GALR2, CATSPER2, FBXO17, CNTN3, EXOC4

Column: 41408_2019_243_MOESM1_ESM.xlsx-Supplementary_Table_2-Supplementary_Table_2
Caption: A total of 28,350 mutations were detected in 439 treatment-naive patient samples, of which **1**  Supplementary Tables
Genes (62): ADGRL3, MGA, PTPRT, NOTCH1, EGR2, EGR1, SYNE1, SF3B1, TET3, EPHA7, SETD1A, SPEN, IGLL5, MED12, PCDH15, BIRC3, ICE1, CCND2, ATRX, GRM8, ATP2C2, ZMYM3, POT1, TP53, WDFY3, LRP1, CNOT3, FUBP1, PTPN13, TFEB, FBXL7, ASXL1, ATM, IQGAP2, FBXW7, CARD11, TCL1A, XPO1, KLHL6, DTX1, BIRC6, PTPRM, LTB, MYD88, MAP2K2, DDX3X, RELN, IRF4, ZNF292, BRAF, SI, ADGRL2, DOCK1, KMT2C, CHD2, FGFR2, LRP1B, PTPRB, BAZ2A, ARID1A, H1-5, MYCBP2

Column: 41408_2019_243_MOESM1_ESM.xlsx-Supplementary_Table_3-Supplementary_Table_3
Caption: A total of 28,350 mutations were detected in 439 treatment-naive patient samples, of which **1**  Supplementary Tables
Genes (117): BAZ2A, POT1, PTPRZ1, FAT4, RELN, FAT1, FUBP1, WDFY4, CDH9, PCDH7, ATRX, ATP2C2, RFTN1, ATM, MED12, AKAP6, LAMA2, SYNE1, ASXL1, FAT3, DNAH3, KMT2C, TET3, CARD11, MAP2K2, MYH1, TP53, NCKAP1, RIMS2, FBN2, ZMYM3, VWDE, LTB, NOTCH1, DNAH9, ADGRL3, LRP1B, USH2A, SETD1A, KCNU1, XIRP2, AHNAK, NALCN, HMCN1, CCND2, KLHL6, ZFHX3, CHD2, NAALADL2, ADAMTS16, BRAF, VCAN, MDGA2, SPEN, DDX3X, SLC4A10, SCN8A, MGA, ARID1A, OTOGL, BIRC6, WDFY3, XPO1, TECTA, MMRN1, LRP1, H1-5, NCKAP5, ZFHX4, TCL1A, AKAP13, IRF4, PTPRM, PIM1, SCN10A, PRG4, MYCBP2, FREM1, EGR2, BIRC3, DSCAML1, DYNC2H1, SI, IQGAP2, PTPRT, IGLL5, MAP2, ZFPM2, ZNF292, ADGRL2, FGFR2, GRM8, SPATA31E1, PTPRB, UBR4, DOCK1, CPNE4, MYD88, PTPN13, EGR1, FBXL7, EPHA7, SLITRK6, CDHR2, CNOT3, TFEB, KMT2D, CDH23, PLCH1, TMTC2, FSIP2, PCDH15, TENM3, DTX1, NALF1, DSEL, SF3B1

Column: 41408_2019_243_MOESM1_ESM.xlsx-Supplementary_Table_4-Supplementary_Table_4
Caption: A total of 28,350 mutations were detected in 439 treatment-naive patient samples, of which **1**  Supplementary Tables
Genes (62): TFEB, ADGRL2, ARID1A, SPEN, EGR1, XPO1, WDFY3, ATM, LTB, MAP2, ZFHX3, SYNE1, NOTCH1, PTPN13, POT1, EGR2, BIRC3, IRF4, UBR4, ASXL1, DOCK1, FUBP1, CNOT3, TP53, VCAN, CHD2, KIAA1217, TET3, PTPRM, DYNC2H1, KMT2C, ZMYM3, CCND2, HMCN1, MGA, MYCBP2, DDX3X, MED12, AHNAK, FBXL7, LRP1, ATRX, MYD88, NR1H2, FAT1, ATP2C2, ICE1, KMT2D, AKAP13, DSEL, SF3B1, PIM1, BRAF, TENM3, PTPRB, FGFR2, BIRC6, WDFY4, SETD1A, FAT4, ZNF292, RFTN1

Column: 41408_2019_243_MOESM1_ESM.xlsx-Supplementary_Table_4-Unnamed_1
Caption: A total of 28,350 mutations were detected in 439 treatment-naive patient samples, of which **1**  Supplementary Tables
Genes (61): ATRX, DOCK1, CCND2, SYNE1, WDFY3, ASXL1, VCAN, CNOT3, TFEB, TP53, ZMYM3, MAP2, LTB, CHD2, FAT1, SPEN, FAT4, MYCBP2, TET3, AHNAK, AKAP13, PTPN13, EGR1, POT1, HMCN1, WDFY4, NR1H2, ATP2C2, XPO1, MYD88, EGR2, DDX3X, PTPRB, ATM, FUBP1, SF3B1, NOTCH1, IRF4, PIM1, LRP1, KIAA1217, SETD1A, ARID1A, FGFR2, DSEL, DYNC2H1, UBR4, BIRC3, RFTN1, ADGRL2, TENM3, BRAF, ZNF292, ZFHX3, KMT2C, MGA, PTPRM, ICE1, BIRC6, MED12, FBXL7

Column: 41408_2019_243_MOESM1_ESM.xlsx-Supplementary_Table_5-Supplementary_Table_5
Caption: A total of 28,350 mutations were detected in 439 treatment-naive patient samples, of which **1**  Supplementary Tables
Genes (20): BIRC3, NOTCH1, EGR2, XPO1, CNOT3, CCND2, MGA, RFTN1, KLHL6, IGLL5, SF3B1, ATM, MYD88, MED12, BRAF, ZNF292, IRF4, ZMYM3, TP53, ABCA4

Column: 41408_2019_243_MOESM1_ESM.xlsx-Supplementary_Table_6-Supplementary_Table_6
Caption: A total of 28,350 mutations were detected in 439 treatment-naive patient samples, of which **1**  Supplementary Tables
Genes (11): XPO1, MYD88, FBXW7, EGR2, IRF4, BRAF, MAP2K2, POT1, EPHA7, SF3B1, TP53

Column: 41408_2019_243_MOESM1_ESM.xlsx-Supplementary_Table_9-Unnamed_4
Caption: A total of 28,350 mutations were detected in 439 treatment-naive patient samples, of which **1**  Supplementary Tables
Genes (63): DMXL2, H1-3, SBNO1, KDM5A, BCOR, NFKB1, LRIG3, EGFR, BTG2, FLOT1, MBTPS1, FAM50A, DACT1, ESCO2, TRIM32, CELF1, MED1, NOTCH3, ERBB4, TLN2, NXF1, STK35, KRAS, PTPN11, IKZF3, BCR, SLC26A11, CDK13, CD36, TBPL1, SLC11A1, SRSF1, DOCK4, ALCAM, EXT2, TRAF3, ARAP3, DIS3, PXDN, DOCK5, TPR, GMCL1, SETDB1, PPM1D, TJP1, POLR3B, PHF1, RNF217, CD19, SRPK2, ZNF521, PLS3, ATAD2B, PDE10A, MCTP2, STAG2, SULF1, NF1, LRP6, TLR2, MAP2K1, POLE, BAX

Column: 41408_2019_243_MOESM1_ESM.xlsx-Supplementary_Table_10-Supplementary_Table_10; 41408_2019_243_MOESM1_ESM.xlsx-Supplementary_Table_11-Supplementary_Table_11; 41408_2019_243_MOESM1_ESM.xlsx-Supplementary_Table_12-Supplementary_Table_12; 41408_2019_243_MOESM1_ESM.xlsx-Supplementary_Table_13-Supplementary_Table_13
Caption: A total of 28,350 mutations were detected in 439 treatment-naive patient samples, of which **1**  Supplementary Tables
Genes (118): RIMS2, MYD88, DYNC2H1, PLCH1, NOTCH1, VWDE, CDHR2, LRP1B, FBXL7, MDGA2, XIRP2, RELN, PTPRT, BRAF, FBN2, CHD2, SPEN, FAT3, DNAH9, WDFY3, GRM8, IRF4, SCN10A, NALCN, SETD1A, KMT2D, PRG4, IGLL5, DSCAML1, SLC4A10, DOCK1, NCKAP5, SCN8A, FUBP1, ZFHX4, MED12, ABCA4, KLHL6, LAMA2, ARID1A, MGA, MYH1, TECTA, PCDH15, MAP2K2, TCL1A, POT1, OTOGL, KCNU1, HMCN1, DDX3X, DTX1, CNOT3, MAP2, SPATA31E1, TMTC2, CDH9, TET3, ZFPM2, LRP1, XPO1, FAT1, PCDH7, RFTN1, SF3B1, FSIP2, BIRC6, NALF1, NCKAP1, DSEL, MYCBP2, PTPRZ1, SI, ZNF292, ICE1, ADGRL3, ATP2C2, FGFR2, NAALADL2, USH2A, BIRC3, WDFY4, H1-5, MMRN1, PTPRB, PTPRM, VCAN, KMT2C, PTPN13, CCND2, ATRX, SYNE1, TFEB, AKAP13, PIM1, TENM3, CARD11, SLITRK6, ATM, CDH23, FREM1, ADGRL2, EGR2, DNAH3, ZFHX3, PLIN4, UBR4, EPHA7, LTB, TP53, AKAP6, EGR1, BAZ2A, FAT4, KIAA1217, IQGAP2, ASXL1, ZMYM3

Column: 41408_2019_243_MOESM1_ESM.xlsx-Supplementary_Table_14-Supplementary_Table_14
Caption: A total of 28,350 mutations were detected in 439 treatment-naive patient samples, of which **1**  Supplementary Tables
Genes (13): TAF1B, TCL1A, LRP1B, AGMO, NOX4, USH2A, LTB, NTN4, IGLL5, CDH16, ZFP36L1, PCDH15, HCRTR2

Column: 41408_2019_243_MOESM1_ESM.xlsx-Supplementary_Table_15-Supplementary_Table_15
Caption: A total of 28,350 mutations were detected in 439 treatment-naive patient samples, of which **1**  Supplementary Tables
Genes (105): FREM1, USH2A, SI, LAMB4, SMS, TCL1A, LTB, LRP1B, GRIA2, DNAH2, RIPOR2, ROBO1, MCF2, ATAD2B, VWF, IGLL5, SNX29, PKHD1L1, DST, SCN3A, SEMA3A, C5, ETV1, SP140, CEP164, NTN4, TOX2, NOX4, PSD3, PCDH15, HCRTR2, PTDSS1, AGMO, ZFP36L1, HMCN1, KCNMA1, GRM7, CTNNA3, TLL1, KLHL6, LTN1, NRK, SEMA5A, FSTL5, MYO6, CNTN3, LILRA5, ATP2C2, ANKS1B, DNMT1, TAF1B, TLN2, NAV2, CDH11, DOCK8, SLC6A1, ADGRL3, SHANK2, FAT1, PLS1, SKA3, DOCK5, FMN2, PTPRK, DPP10, DRP2, PDK1, NOS1, ARHGAP10, CTNNA2, ADAMTS12, CNOT1, LAMA2, VWDE, EPHA6, NIPBL, KIF13A, ADGRV1, FPGT-TNNI3K, DNAH14, CNTNAP5, ADAMTSL3, MEP1B, PIK3C2G, PREX2, CD36, ROBO2, DIAPH3, DGKI, TIAM1, XPO5, CDH16, FAM184A, TNS1, DAPK1, RELN, CDH10, NCKAP1L, SDK1, CNTNAP4, DOCK1, ADGRL2, CNTN4, SCN8A, FNDC3A

Column: 41408_2019_243_MOESM1_ESM.xlsx-Supplementary_Table_16-Supplementary_Table_16
Caption: A total of 28,350 mutations were detected in 439 treatment-naive patient samples, of which **1**  Supplementary Tables
Genes (94): XPO5, NTN4, DIAPH3, NAV2, SDK1, LRP1, LRP1B, PREX2, CDH11, CNTN4, FNDC3A, TLN2, PIK3C2G, LILRA5, ATP2C2, TIAM1, GRM7, SEMA5A, DOCK1, C5, FAT1, CDH16, CTNNA3, LTN1, DNAH14, VWF, NCKAP1L, CD36, DNAH2, NOX4, IGLL5, AGMO, PKHD1L1, CDH10, ANKS1B, NIPBL, FSTL5, DOCK5, ROBO2, NOS1, SP140, USH2A, PDK1, TOX2, SMS, ETV1, CNTNAP4, HDAC9, SCN3A, ARHGAP10, HCRTR2, DST, TAF1B, HMCN1, CNOT1, SKA3, SLC6A1, DNMT1, ZFP36L1, DGKI, DAPK1, LTB, GRIA2, ADGRV1, SHANK2, EPHA6, ADGRL2, TNS1, MYO6, FPGT-TNNI3K, LAMB4, PTPRK, RELN, ADGRL3, PCDH15, SEMA3A, CNTN3, TLL1, CNTNAP5, KIF13A, SNX29, SI, DPP10, KLHL6, FAM184A, DOCK8, FREM1, ADAMTSL3, NRK, ATAD2B, SCN8A, KMT2C, LAMA2, DRP2

Column: 41408_2019_243_MOESM1_ESM.xlsx-Supplementary_Table_17-Supplementary_Table_17
Caption: A total of 28,350 mutations were detected in 439 treatment-naive patient samples, of which **1**  Supplementary Tables
Genes (95): LAMA2, ARHGAP10, SI, ADAMTSL3, DNAH14, SP140, C5, NAV2, NOX4, DNMT1, KLHL6, SHANK2, EPHA6, HMCN1, SCN8A, ADGRL2, DRP2, SNX29, NCKAP1, FNDC3A, PTPRK, FREM1, AGMO, ATAD2B, CTNNA3, TIAM1, MYO6, DPP10, SLC6A1, ATP2C2, SEMA3A, GRM7, VWF, CNTNAP4, TAF1B, SEMA5A, SMS, CDH11, PCDH15, IGLL5, CNTNAP5, DOCK1, SCN3A, ETV1, CNTN4, CD36, XPO5, FAT1, NIPBL, LAMB4, DNAH2, ANKS1B, TOX2, ADGRV1, NRK, SKA3, KMT2C, USH2A, DOCK8, PKHD1L1, TNS1, SDK1, PDK1, LTN1, TLN2, LRP1, DAPK1, FSTL5, NTN4, FPGT-TNNI3K, DIAPH3, RELN, CDH10, PIK3C2G, CNTN3, LRP1B, DGKI, FAM184A, ADGRL3, TUT4, TLL1, GRIA2, HDAC9, NOS1, LRP2, ROBO2, KIF13A, LILRA5, CNOT1, DST, HCRTR2, DOCK5, ZFP36L1, CDH16, PREX2

Column: 41408_2019_243_MOESM1_ESM.xlsx-Supplementary_Table_18-Supplementary_Table_18
Caption: A total of 28,350 mutations were detected in 439 treatment-naive patient samples, of which **1**  Supplementary Tables
Genes (96): SCN3A, LTB, ETV1, NAV2, KLHL6, CNTNAP5, TOX2, ADGRV1, ADAMTSL3, KCNMA1, PREX2, PCDH15, DIAPH3, LILRA5, SEMA5A, CNTN3, USH2A, RELN, ZFP36L1, PTPRK, SI, FPGT-TNNI3K, TLL1, DNAH2, MCF2, CNTN4, KIF13A, SHANK2, TNS1, SLC6A1, ROBO2, LRP1B, TAF1B, PIK3C2G, SEMA3A, SMS, NOS1, SCN8A, CTNNA3, LAMB4, TDRD12, CNOT1, GRM7, NOX4, IGLL5, CTNNA2, DRP2, CNTNAP4, SP140, DST, FREM1, SDK1, ARHGAP10, DOCK5, XPO5, FNDC3A, ADGRL3, FAT1, HMCN1, LAMA2, DOCK1, PKHD1L1, CDH16, CDH11, MYO6, TIAM1, DGKI, FAM184A, HCRTR2, ATP2C2, TLN2, FSTL5, VWF, LTN1, NIPBL, MEP1B, EPHA6, AGMO, DOCK8, C5, DAPK1, ADGRL2, ANKS1B, GRIA2, NCKAP1L, DNMT1, NRK, PDK1, CDH10, DPP10, SKA3, CD36, DNAH14, NTN4, SNX29, ATAD2B

Column: 41408_2019_243_MOESM1_ESM.xlsx-Supplementary_Table_19-Supplementary_Table_19
Caption: A total of 28,350 mutations were detected in 439 treatment-naive patient samples, of which **1**  Supplementary Tables
Genes (96): DNAH2, RELN, NOX4, EPHA6, KIF13A, SHANK2, NOS1, ADAMTSL3, LAMA2, ZFP36L1, TDRD12, SMS, MYO6, PREX2, TNS1, MEP1B, TLL1, CDH11, CNTNAP5, ROBO2, LAMA4, DST, TLN2, ETV1, DIAPH3, TIAM1, FREM1, KLHL6, SI, ARHGAP10, DGKI, FAM184A, PTPRK, NAV2, DNMT1, SKA3, NTN4, HMCN1, LTB, DPP10, PKHD1L1, VWF, NRK, DOCK8, LRP1B, SLC6A1, CTNNA2, ATAD2B, AGMO, CD36, LTN1, DOCK5, SCN8A, SEMA5A, SDK1, PIK3C2G, SCN3A, TOX2, SP140, ATP2C2, NIPBL, ANKS1B, TAF1B, MCF2, DRP2, DOCK1, HCRTR2, FPGT-TNNI3K, FSTL5, XPO5, ADGRV1, SNX29, FNDC3A, LILRA5, PCDH15, CTNNA3, IGLL5, NCKAP1L, SEMA3A, FAT1, PDK1, CDH10, ADGRL2, CNTN3, CDH16, GRM7, KCNMA1, CNTNAP4, USH2A, DNAH14, GRIA2, ADGRL3, CNOT1, CNTN4, C5, DAPK1

Column: 41408_2019_243_MOESM1_ESM.xlsx-Supplementary_Table_20-Unnamed_12
Caption: A total of 28,350 mutations were detected in 439 treatment-naive patient samples, of which **1**  Supplementary Tables
Genes (66): FAS, TAS1R2, PSMB10, CASP1, RUNX2, NCBP2, SDC1, RAD17, BIRC5, IL4, ST6GALNAC3, BRAF, BTG2, CARM1, BIK, GNB1, CD79B, NGF, JUN, TP53, POLR1C, HNRNPC, AKR1C4, CYP8B1, MAPK14, HNF1A, SULT2A1, DBP, UBE2D3, NFKBIB, PPP1CC, S1PR2, EIF4A3, IFITM1, BCL2, NBN, DLL3, MYD88, ARPC4, DKK1, MYL5, FANCB, DPT, MNAT1, TERF2, TAS2R16, RPS28, BAX, H1-2, OGN, PPARA, SGCG, ATRIP, XPO1, CCNB2, ATM, TNF, AGTR2, DLX6, KRAS, CCND2, CREB1, ARF3, DKK4, TOLLIP, FGF10

Column: 41408_2019_243_MOESM1_ESM.xlsx-Supplementary_Table_20-Unnamed_14
Caption: A total of 28,350 mutations were detected in 439 treatment-naive patient samples, of which **1**  Supplementary Tables
Genes (78): ITGA4, MTMR4, SPTBN5, NF1, TP53, ERBB4, PGR, ACE, HELZ2, BIRC3, CBL, GRM1, IRS4, EGFR, FAT1, POT1, NOTCH2, NFAT5, PIK3C2G, KLB, PIK3CD, ZFHX3, IRAK1, NTRK1, ATM, H1-5, INPPL1, RASGRF2, HUWE1, SYNE1, APC, HSP90AA1, EEF1A1, SNRNP200, HSD17B4, IBTK, PLCB1, CREBBP, HSPG2, HMCN1, SPEN, RAF1, USP9X, APAF1, CYP11B1, INPP5D, XPO1, ITPR2, CKAP5, SGPL1, PTPRK, NFKB1, OBSCN, ITPR3, EP300, TLR7, RANBP2, BRAF, NRK, NOTCH1, CNOT12, ARHGAP32, MTOR, DMD, VCAN, PTPN13, ARHGAP35, TRRAP, NFATC1, TEP1, RB1, BRCA2, MAP4K4, SCAP, POLE, RPL3L, NOD1, MUC12

Column: 41408_2019_243_MOESM1_ESM.xlsx-Supplementary_Table_24-Supplementary_Table_24
Caption: A total of 28,350 mutations were detected in 439 treatment-naive patient samples, of which **1**  Supplementary Tables
Genes (54): SRSF1, MAP2K1, DMXL2, PTPRB, ICE1, TBPL1, TFEB, LTB, SLC26A11, BIRC6, IGLL5, DOCK4, ADGRL2, KMT2C, FAM50A, LRP1B, SETD1A, EGFR, CDK13, SYNE1, MED1, EXT2, EPHA7, MYCBP2, PTPRM, CD36, SBNO1, ADGRL3, MAP2K2, GMCL1, TJP1, POLE, MDGA2, DOCK1, CARD11, STAG2, PTPN13, BAZ2A, TET3, SULF1, ERBB4, LRIG3, MBTPS1, IQGAP2, LRP1, NXF1, RELN, TCL1A, ZMYM3, GRM8, SI, PPM1D, FGFR2, KDM5A
